Paper: PMC8252845 (part 9 of 57)
Gene lists read by software from the paper's tables and supplementary files (Rummagene). Names were converted to human gene symbols, whatever the organism studied; row order is not kept.

Column: mmc5.xlsx-TotalGO-Unnamed_38
Caption: Multimedia component 5
Genes (830): HOXA10, SMAD7, BCL10, YY1, ATG7, HOXA7, RAD51, SNAI1, CAB39, CISH, TGFBR2, PRKCE, BCL2L1, SNCG, SLC34A2, UBA7, MTA2, IL10, TSHZ3, S1PR1, SMC1A, MXD1, CROT, STUB1, MTOR, INHBB, CAMK2G, DAPK2, HDAC8, LHCGR, SELE, PTPN14, RARB, GRB2, KRAS, HOXB8, EFNA3, SLC1A2, FBN2, NANOG, SLC26A3, GSTP1, ERBB2, WNT1, CAV1, MAPK9, IKBKB, BCL11A, NTN4, BTG2, DDAH1, GABARAPL1, BGLAP, BTK, APAF1, IGF1R, DLL4, PTPRD, YES1, MAP2K1, KLF15, DIRAS3, BCL2L10, HLA-G, ARHGAP5, WNK1, BID, XRCC5, PCGF2, TRIM32, BTRC, GIT1, GATA6, NRAS, PLAT, STOML2, NLK, CYBB, PRKACB, ACVR1B, POU4F2, APOC3, APOE, PIK3CD, PTEN, PIM3, TCF21, CTNND1, THSD7A, BRCA2, SIRT2, WWP1, RHOA, SMO, SDC4, SPP1, RPS7, TGFA, EIF2S3, MSH6, PRKCD, HRAS, IGFBP2, TLR4, MSMO1, MEF2C, SREBF1, PTGER4, PIK3C2A, CSF1R, TSPYL2, HNRNPK, AGO2, JAG1, BASP1, CLTC, FOXC1, HES1, KLK6, CD274, POLR1H, NR4A3, VEGFA, TOB2, NFKB1, AMOT, LTF, ANK3, EPAS1, GNAI3, TICAM1, MAGI2, RPS6KB1, E2F1, DTL, ADAM10, ARPC5, TIMP2, POU5F1, CBX4, SDCBP, BACE1, PIM1, AKT2, CTHRC1, RASGRP1, ATM, TIMP1, FBXO31, DKK2, SOX2, ARPC3, SPARC, MAP3K7, MSH2, UGT2B17, HNRNPA1, PRKG1, RB1, WWC1, RORA, TFEB, ITGA6, DAXX, GNAI1, MFN2, FZD6, CDKN2C, UBR5, WNT3A, STIM1, CASP3, ATG16L1, BIK, IGF2, SLC6A3, FGFR3, DPYSL2, PPARGC1A, FOXA1, IL13, E2F5, EIF2S1, ASZ1, DLL1, SLC7A5, TNFAIP1, HIPK1, CCND1, TSG101, APC, KIF1B, MYC, SETD2, FSCN1, COTL1, TRAF7, SMARCD1, ELMO2, MAP2K3, TBC1D14, PDGFA, TERF1, NR1H3, RAX, COL10A1, JARID2, HDAC1, RAP1B, PKN2, CASR, ATP5F1B, MYADM, CDK4, FOXG1, AKT1, TF, BMF, SNX19, EPHA2, RAC1, SAMHD1, PTBP3, BECN1, UCP2, EGF, PSMD10, WNT4, CDH1, LOX, NLN, PKD1, HMGCR, CD68, NPNT, TCF3, BCL2L11, RAB11FIP2, KLF4, SPI1, CLOCK, DAPK3, HPSE, KAT2B, CCNE2, CXCL12, IL25, CDC25A, FADD, PDGFC, MAF, ALOX5, PTK2, FOS, KLF2, TGFB1, RUNX1, DHX40, NOTCH1, MET, FOXO1, TRAF6, HNF4G, TP53, INPP5F, ARL6IP5, TAB2, PPARA, CDKN1C, RNF183, KIT, ESR1, DGUOK, AGO4, RAB10, ICAM1, EGFR, PDCD4, ADAM12, TXNIP, PDGFRA, ADRB1, STAT3, BMPR2, CLU, VCAN, COL1A1, PRKAA1, FOXO4, HIF1AN, CLDN1, ENG, LGALS9, TNFRSF12A, BAX, SALL4, PLOD3, SNAP25, SLC22A3, WNT7A, CIT, CPEB1, HOXB7, ERN1, ATG9A, ARHGDIB, CD93, IFNGR1, MMP14, SMAD4, ATR, NFKBIA, AR, MAP2K7, FOXN3, HOXA5, E2F3, NOTCH3, HERC4, QKI, FGF8, BMPR1B, GAPDH, APOA5, MCAM, FXN, LAMC1, PPP2R2A, HTR2C, LAMTOR5, NOX4, BIRC5, SPAG9, HAS2, SGPL1, RET, LAMP1, CDKN1B, IGFBP5, STX1A, FOXO3, TRIM11, SHC1, CACNB3, ACVR1C, CLDN10, SYT1, MAP3K12, PA2G4, NKX3-1, TGFB3, GATA3, BMP6, TIAM1, IL11, PTTG1, DHFR, TRAF2, PSMA3, AGO1, SUZ12, FCGR2B, SERPINB5, AGTR1, SOX9, ZFP36, DEFB1, TRAF3, HPGD, PTPN1, GNAI2, COMMD1, PRDM1, EYA1, MAPK1, SKP2, NABP1, SFRP2, S100B, KSR1, CCL1, RAB1B, PIK3CA, HOXA1, ABL1, HTR1B, FEN1, EGLN1, ITGB3, SAPCD2, KREMEN2, FLOT1, SYK, ACSL1, MAPK3, GFRA3, CCNT1, ALDH5A1, JADE1, RXRA, RAB5B, SNX6, NR2E1, PER1, CCL2, STAT5A, PRDX3, MAPK14, VAC14, CEBPB, MAP3K10, HMGA2, CAPNS1, CRTC1, KRCC1, SERPINB9, E2F6, ARID4B, ROCK1, MAP3K8, TRAF4, CHRM1, PAK2, DAB2, DACT3, SRC, SPIN1, PTGS2, FKBP1B, ETS1, HUWE1, IL6, NOTCH2, PDCD10, EDN1, IFNB1, CXCR2, INPP5D, FOXF2, CPT1A, HAL, SLITRK1, TRADD, UBE2N, COPS5, EP300, RAN, PCNA, TXN2, MSH3, THBS1, STAT6, MAFB, PIK3R3, RHOBTB1, CXCR4, MTHFR, MDM4, PDGFB, SMAD3, IL4, TNFSF13, SP1, ABCA1, CBL, PRMT5, JAK2, ITCH, MEIS1, STK11, SIAH1, CYLD, PRKCB, GLI3, NF1, BRCA1, MYH2, FOXP1, TNFSF12, PIKFYVE, MAP3K5, MEN1, PRKD1, S100A9, VEGFC, MCL1, MDM2, IFNG, ANXA2, SH3GL2, DVL1, IL6R, TRAK1, GPC3, WASF3, HSPA1B, SOCS1, RRAS, HMGXB4, MLH1, CCL5, PAX8, TLR2, MAGEA2, CDKN2A, CDK1, SLIT3, PIK3CB, CACNA1C, UGT2B15, EGLN3, SRSF1, LLGL1, HMGB1, TGFBI, CYC1, SULT1A1, USF2, ITGB1, PEBP1, SRF, CCNL1, IRS2, FGA, IL33R, RRAS2, CXCL8, NFIB, CEMIP, COL5A3, PIK3R2, RAB12, PON1, BMPR1A, LRP6, CCL22, TNFAIP3, LIF, CTCF, MEF2A, FBXO11, SERPINH1, MALT1, IRF1, PTX3, NPC1, JAK1, RERE, TBK1, GDF5, PIK3R1, IGF2BP1, CCN2, PBX1, IRS1, STAT1, CUL5, FOXP3, CDKN2B, PAPPA, SLC1A1, IL12A, RUNX2, TRIB3, CTNNB1, IGF1, FOXM1, RAB24, SFRP1, INSIG1, NOS3, NCKAP1, RAB23, PPP1CC, ABL2, TLR7, NBN, TGFB2, NR3C1, LOXL2, RTN4, BRPF3, CCNB1, OLR1, IGF2BP3, PTPN2, HNF4A, MICA, HNRNPU, PKD2, PLXNB1, BCL2, CCND2, PTPN11, TLR3, CD82, ATG5, NDST1, CYP11B2, ATP4A, RBL1, IRF4, AGPAT2, TICAM2, ROS1, RAPGEF2, ITGB8, SLC6A4, ACTG1, CD276, PRDX6, IRF2, FASLG, DNMT3B, TNIP2, HK2, KDM6B, ANLN, TCF7L1, FLOT2, CCNA2, TWIST1, JUN, ATF3, ANG, CHUK, CCL20, ID2, RHOB, CARM1, VPS35L, MTA1, VHL, RELA, ACTB, MEOX2, PAK1, TAB1, FGF2, IL1B, CYP2U1, SCARB1, ANGPTL4, CCL7, NET1, FGB, GJA1, NR0B1, TRIM24, UBE2I, ZEB2, AURKB, PTCH1, USP18, FMR1, RPTOR, CBLB, RAB18, DNMT1, DEFB4A, ATG2B, HSPG2, CDC42, LPL, YAP1, SNCA, HMGB2, ARIH2, PURA, ID1, PROX1, IRAK1, KDM2B, TGFBR1, PKP4, ADCY6, CPEB3, TFPI, ATF4, CAMK2D, SKI, MYD88, PHC2, AXL, LEF1, CDKN1A, UPF2, FRZB, NCOA1, BDNF, INPP5J, IL18, TMEM64, MAP3K1, NARS1, PIK3CG, BCL6, LDHA, EIF4E, GDNF, PIAS1, ZIC3, SRCIN1, BRD7, GSR, AKT3, LGR4, PLK1, NMI, FBXW7, MTDH, FZD5, TNKS2, ATG4C, RAF1, CXCL10, BBC3, VAV3, CDX2, MITF, PLAUR, LRRC59, TCF7, PRKCZ, ILK, METTL3, CCR1, PITX1, CHEK1, DOCK7, NAMPT, MAP3K9, GSK3B, HBP1, PPARG, TNF, SMAD2, PHLPP2, KDR, CARD11, NOD2, FGFR2, ACKR3, PTK2B, STC2, SDHD, STAT5B, LRP1, PADI2, SOD1, SYCP1, CASP7, MGMT, KIDINS220, AHR, GREM1, EEF1A2, NTRK3, GLUL, FGFR1, PDGFRB, PRKAR1A, YOD1, MAP4K3, NCOR1, HIF1A, TP63, RAD52, SERPINE1, ELAVL1, RICTOR, COL1A2, MAPK8, RAB14, CKB, DOCK4, LDLR, TYMS, SMAD1, CDK2, NCAN, GLI1, KPNA4, PSME3, CCNE1, LIN28A, NODAL, P4HB, FOSL1, NR4A2, DNMT3A, CASP8, CD44, XPA, SOCS3, G6PC1, MMP11, BMP7, RASSF1, SMURF1, FGG, STMN1, CCNT2, ZFPM2, SOX4, HNRNPD, CD40, TNFSF11, RAP2A, RECK, GPD1, HOXA9, CBX7, ATG12, SUFU, ZAP70, SATB2, USP14, TACSTD2, CCN1, TFAP2A, ANXA1, RAB5A, APP, XIAP, UBQLN1, SFPQ, GCM1, ERBB3, PIK3C2B

Column: mmc5.xlsx-TotalGO-Unnamed_39
Caption: Multimedia component 5
Genes (839): BNIP3, TCF4, BMPR2, SHC1, FAF1, ITGB8, NR1H3, CCN1, SETD2, SPHK1, TRIM11, TNK2, UBE2N, PIKFYVE, STX1A, COL1A1, ACLY, FKBP1B, BASP1, HDAC1, ITGB1, CDKN1B, GLUL, SRGAP2, TRAF2, DMD, PTTG1, SFRP1, SPI1, PAX8, IGFBP5, JAK3, CARD10, DLL1, STAT6, PCBP2, DOCK1, SLC6A4, YY1, ARHGEF2, KIF23, TP63, RBBP8, ECM1, RTN4, CDH1, IL6, IL17A, MAP3K5, TERF1, ERCC2, BDNF, PRKD1, ERBB3, SFPQ, CSF1R, FGFR2, TBK1, PSMD9, PIAS1, BTK, HES1, VCAN, PRKCB, NPAT, TNKS2, AR, LAMTOR5, IL10RA, AGO4, MAPK8, PPP1CC, PA2G4, CXCL8, HDAC2, CDC7, HDAC8, PATZ1, DNMT3B, AXL, MAPK3, EPHA2, TPM1, HSPG2, SFRP2, GADD45A, SEMA4D, CALCR, EFNA3, CYP7A1, KIT, CDK8, CENPF, BCL2, HOXB5, RASSF2, POU5F1, GRB2, ITPR1, TXNIP, SNAI2, ILK, ETS1, CLOCK, TGFBR2, SDCBP, SMAD3, NEDD4L, TRAK1, MGST2, BIRC7, MDM4, FMR1, ACVR1C, TAB3, RAN, NPNT, ING4, GNAI1, CXCR2, NRAS, CXCL2, YWHAZ, BTRC, RAP1B, JAK2, WNT3A, AHR, MIF, MRE11, TGFB2, NTRK2, USP14, GJA1, ESR1, RAPGEF2, CSF1, RAB11FIP1, PIK3C2B, JPH2, LIMK1, TP53, MAP3K10, SIRT7, INPP5F, ATM, CACNB3, SLC1A2, ABCC2, TNFSF10, E2F5, NTRK3, TSHZ3, ULK1, MAPK14, EGF, LHCGR, CYLD, EZH2, STAT5B, RARB, SLC5A5, NOTCH3, IRF1, CASP3, FZD6, PIK3CA, BIK, BRPF3, SSX2IP, YAP1, FOXP3, RAB15, KIF26B, RAD51, RDX, TAB2, PDGFRB, KDM6B, MYD88, RET, HAS2, EPHA5, NR4A3, NDRG2, KDM3A, MALT1, GSK3B, CDK6, NUMB, RAP2A, DUSP10, MYB, CARD11, MAP3K7, ENG, CASP8, CTNNB1, SPP1, RAB12, SMARCC1, VAMP2, RXRA, CKAP5, DAB2, CYBB, TNF, MLH1, LRP6, FOS, PAX3, GPS1, HBP1, PPM1K, ATP5F1B, CAMK2G, EYA1, MAP3K8, BCL9, STAT5A, COTL1, CEBPB, IER2, UBA7, MARF1, MET, ACSL4, SRSF1, MTA2, CDKN1A, SERPINE1, RB1, TFRC, HPGD, DVL1, PLAT, DGUOK, CDKN2A, CYP8B1, BBC3, ASZ1, BACE1, CASP8AP2, BIRC5, PLAUR, CD276, SLIT3, UBR5, MEOX2, RGS2, NOTCH2, VEGFC, IGF1, FOXA1, NFKBIA, CCND2, IFNGR1, PDGFRA, CCNE1, MMP9, FGF7, MAD2L1, ITGA5, MYLIP, IGF1R, CPEB4, WNK1, NODAL, DYRK1A, HIF1A, LAMP1, CEP41, PTEN, PROX1, LRP1, STMN1, CASP7, HOXA9, PDLIM7, DERL1, SNCA, SMURF1, JAK1, DLL4, CTHRC1, CBL, NR0B1, IL12A, TP53BP2, ATG2B, VAV3, MLEC, PTGER4, BCL10, PKD1, JAZF1, GPM6B, TGFBR1, E2F1, PRKDC, KDR, BAP1, JADE1, MEF2A, PGRMC1, CDC27, EGFR, ARPC5, VAC14, ANK2, TLR2, TICAM1, BCL2L10, PRKCH, PSMD10, FXN, CDK19, CD93, PRKCE, IRF7, PROP1, POLE3, MICA, MDM2, YOD1, GREM1, FGF8, BMP7, OLR1, PRDX1, PTK2, TIMP1, MMP1, SDC4, PPARGC1A, TWIST1, ONECUT2, TRIB3, MXD1, FZD5, VEGFA, HOXA5, ABCB1, EEF2K, CDK2, CPT1A, CD40, TP73, COL4A2, PRDX3, FBXO31, DPYSL2, FLOT2, KLB, TGFB3, ARL2, IL1B, KAT2B, FANCA, IMPA1, TAF9B, ARHGAP19, KIDINS220, FASLG, PIK3CD, PCK1, HOXD8, IDH1, RPS7, RAB10, CDK4, HMGB1, PTPN11, ALK, PTPN2, HADHB, HRAS, EHD2, RAB1A, SRF, CADM1, FGFR1, ADAM10, STIM1, BCL2L1, TAF10, BAX, GNAI3, HNRNPD, UBE2A, PRKACB, KCNH1, MEN1, PEBP1, MAP2K1, POSTN, RRAS, NCOR1, SPRED1, FSCN1, MMP14, ITGA9, EGR2, FGG, CYP7B1, ICOSLG, GFRA3, INSIG1, GNAI2, OXTR, PPARG, COL5A1, CA2, POMC, CCL2, TBPL1, MTA1, APC, FBXW7, COL3A1, GRIA2, TOPORS, RUNX1, EP300, IKBKE, GSTP1, MECP2, ACTG1, CCND1, ASF1B, STC2, IRF4, MYC, ZFP36, SERPINB5, CCNT2, ANAPC1, DNM1L, TSG101, EED, PIK3CG, RAB13, MYLK, HELLS, ARIH2, COL5A2, CCNF, FGFRL1, THRB, KDM5B, ID2, SMAD4, JCHAIN, ETS2, FOXO1, NOTCH1, GMNN, HDAC6, BMF, PER1, TGFB1, PKD2, PDGFC, DEFB1, BCL2L11, ITGB3, PRKCD, LGALS1, ZIC3, CD82, CXCL12, ACSL1, IFNG, EDN1, RAC1, CD226, RAB23, SRC, PTPRO, RHOA, DCUN1D2, PRKAR1A, TOMM20, ADCY9, RRAS2, CHGA, RAB24, WNT1, GSR, GPC3, FAS, CPEB1, APP, FADD, CTBP1, CTNNBIP1, KRAS, BCL11A, XIAP, GRM7, CDC42, FGF11, ATP4A, NET1, CLU, TACSTD2, EPAS1, MAP2K7, CXCR4, MAPK1, TLR4, LGALS9, DAXX, WT1, KLF4, CARM1, SMAD1, PDCD4, SNAI1, WNT4, FLOT1, MORC3, MTOR, CCL22, TLR3, ATG5, NKX3-1, PAK1, TMEM64, APOE, APOB, S100A8, RORC, BMP6, ADRB1, EFEMP2, BRCA1, CRTC1, SOX4, NDST1, INPP5J, SELE, SUZ12, TAB1, ERBB4, PLS1, EIF2S1, EIF4A1, PSMA3, SET, GPD1L, CDKN2C, CDX2, RASGRP1, ANXA1, SMAD7, PPIF, PRKAB1, HLA-G, SALL4, PTPN1, HK2, CCN2, NR2E1, MSH2, PRMT5, NLRC5, MAP3K9, CCNE2, IRS2, BUB1, METTL3, IRF9, FGF2, ARNT, ROCK1, REL, TWF1, IL12RB2, NOS3, GATA3, EGLN3, INHBB, MYADM, VHL, PAX6, MFN2, PAK2, IKBKB, NANOG, MAF, MTDH, TREM2, RUNX2, CAV1, SOCS1, PRKAA1, CAMK2D, ARID1A, DNMT3A, FGB, ICAM1, PXDN, MUC1, SP1, CCL20, ROS1, STK11, DKK1, NFIB, WWP1, RELA, HUWE1, SNX19, TICAM2, CHUK, SOD1, ADAR, KLF2, PHC2, SPARC, GAPDH, IL17RB, CCL1, PTK2B, TCF3, SAMHD1, CPEB3, TIAM1, RND3, FZD7, TFPI, FASN, NAMPT, NF1, PDCD10, THBS1, PTX3, PRDM1, SRCIN1, SCARB1, PPP2R2A, ACTB, SREBF1, AKT1, FOXP1, MAOA, ANG, AKT2, CCNA2, PIK3C2A, GAS1, CCL5, SKI, RAD50, ADCY6, RNF2, BSG, FOXC1, HMGB2, SOCS3, BCAR1, DIRAS3, IL4, LEF1, IGFBP3, HDAC4, JUND, TIA1, NOD2, ARID2, ACTR2, IRAK1, DDR1, PITX1, DOCK7, GNA13, HMOX1, HMGCR, HOXA7, NMI, HMGA2, TFEB, CSNK1A1, MAP4K4, PPP2R5E, RAD23B, ERBB2, NFKB1, STK4, SMO, HNRNPK, ZAP70, JUN, STAT3, VDAC1, STAT1, CDKN1C, ARHGDIB, TNFSF12, FRZB, IMPDH2, ADAMTS9, MYCN, IGF2, KCNN4, GLI3, SIRT2, YES1, GLI1, SOX9, XRCC2, TCF21, RAF1, TNIP2, SOCS2, ALCAM, PPM1A, LIF, ATG7, CCR6, GATA6, LIN28A, PTGS2, CDK1, TIMP2, HNRNPU, SOCS4, RHOB, ATF3, CNR1, NASP, FOXO3, PIK3R1, CDH5, UPF2, SLC6A3, CDH2, NTF3, FGFR3, SERPINB9, ATR, SYT1, TNFSF11, BMPR1B, TACC3, VPS4B, HSPA1B, MAP4K3, S100B, POU4F2, CBX4, CASR, TGFA, PARD6A, ANGPTL1, MEF2C, SMAD2, INPP4B, FOXO4, CHEK1, LRIF1, TERT, LATS2, INPP5A, AMFR, HSPA8, CREB1, CAPRIN1, ERN1, IL33R, PBX1, FGA, DAPK2, E2F2, USF2, AKT3, SYNCRIP, MMP24, NCAPG, NRP2, HOMEZ, COPS6, RPS6KB1, KDM2B, INPP5D, CXCL5, SUFU, RPTOR, WNT7A, PPARA, GDF5, TNFAIP1, IL13, STOML2, MECOM, S1PR1, MBD2, LTF, PAM, SPIN1, NOX4, AGTR1, ACVR1, ATG4B, BMP2, MSMO1, MAPK7, JUNB, IQGAP1, CDC25A, ERBIN, TRIM24, CBR4, PRKCZ, SLC2A1, CLCN3, PIK3CB, SHANK2, H2AX, APOC3, ISCU, IL10, RAB14, CACNA1C, UBE2C, SLC26A3, BRAP, ABL1, SYK, CD274, NR3C1, ITGA6, PMEPA1, RERE, RORA, MYH9, VPS35L, BCL6

Column: mmc5.xlsx-TotalGO-Unnamed_40
Caption: Multimedia component 5
Genes (822): HDAC2, MYL9, DLL4, TGFB2, PSAP, E2F3, ESR2, DLL1, NFKBIA, TREM2, TLR2, FOXO3, TCF4, PPM1A, NKX3-1, HDAC1, CYP7B1, KIF1B, SMAD7, MGMT, RGS2, IGF1R, NFKB1, ACLY, TAB1, RPS6KA4, PRKACB, SOX2, RB1, BRCA1, RAB5A, TRADD, PLXNC1, ITCH, PAK2, ANXA1, VPS4B, LEF1, CDKN2A, COL3A1, CASP3, TRIM71, SRGAP2, SIX2, PRMT5, MYH9, CBLB, PPP2R1B, RICTOR, IL34, AXL, APC, RFX6, HOXA5, GPD1L, SFRP2, AIP, RASGRP1, SMAD3, GABARAPL1, DAXX, VEGFA, BCL9, TFRC, WNK1, LIN28A, SELE, PRKCB, PDGFRB, SLCO1B1, PLAUR, MACC1, ATG5, PTGS2, MSH6, ABL2, SOX4, ZFPM2, ESR1, PRKAA1, CCR6, IFNGR1, SPRY1, METTL3, IL13, WNT7A, EDN1, PTGER4, MT-CO2, EIF4A1, GPNMB, SERPINB5, TRIM68, BAMBI, OSTF1, DNMT3A, WEE1, CACNA1C, LAMTOR5, MEN1, SOX6, ANK3, PATZ1, TCF21, CNR1, RAB27A, MFN2, NR3C1, INPP5F, PDCD4, ISCU, CD68, IGF1, INPP4B, ITGA9, HMGB2, HOXB8, ETS1, TUSC2, CSF1, ARPC5, TBPL1, RAF1, EGR2, AURKB, CCR1, PPP1CC, SDCBP, MAP2K1, NID1, MSH2, POMC, WNT3A, IRF4, SMARCD1, NEFL, RAD21, GDNF, INPP5A, TTK, CXCR6, NTN4, PTPN9, IL6, ZFP36, NKD1, DNMT1, PKD1, COL1A1, CCND1, BNIP3L, GNA13, NOTCH2, KSR1, IRF9, TXN2, SYK, CPEB1, SOX9, RELA, PTPRD, CCL5, GDF5, RPL11, RBBP8, DYRK2, ITGB8, TICAM1, GNAI1, IFIT2, WNT10A, MAPK8, ADAM10, HOXB5, TDG, AKT1, CCNT1, MAP3K7, FGF11, PDGFB, COTL1, IRS1, FRAT1, RAB1A, CPD, TP53INP1, MMP16, STC2, SMAD1, FOXO1, OSBPL6, BCL2, S1PR1, ILK, SMARCA4, MEOX2, VEGFC, CRTC1, GAPDH, ATXN1, PCK1, ATF3, IFNB1, CDK1, E2F6, DIRAS3, CXCR4, TRIM8, LAMC1, AQP4, POU4F2, HPGD, MTFP1, NEDD4L, PIAS1, FBXO31, MED13, FOXA1, ETS2, SLC1A2, BMP7, TNFAIP1, SP1, RAP2A, APOE, TERT, ALCAM, NF1, ROCK1, ADAMTS9, IL1B, COX18, PTCH1, ADCY9, LOX, PAM, ITGB1, CCNE2, FZD5, HOXA7, ABCC2, EIF4G1, CCND2, ANXA2, CACNB2, STAT1, LAMP1, DMD, VLDLR, CLDN10, TRAF4, USP14, KCNH2, NPC1, PTEN, TERF1, CBL, EEF2K, SNAP25, RAPGEF2, DNM1L, HMOX1, SKP2, PMEPA1, ADRB1, IMPDH2, CBR4, PTPN11, RET, SDC1, SUFU, RHOC, CAPNS1, TMEM64, JAG1, KLB, MTOR, NUMB, CSF1R, MCAM, RPS6KB1, MAP3K8, RAC1, BBC3, CPEB3, SEC24D, CASR, LTF, JCHAIN, HMGA1, BUB1, H2AX, SRC, CREB1, FBN2, NRP2, PDGFRA, GPC3, NASP, MCM8, ROBO1, PIK3CG, TBK1, LRIG1, CDK6, PDE4B, MAP3K10, RUNX1, CLU, YWHAZ, ANO1, HBP1, HIPK1, TNFSF13, LRP1, JUND, MDM2, CCN2, DCUN1D2, PIEZO1, CDC42, NCOR1, CBX7, RAB18, HRAS, HOXC13, IMPA1, MTA2, MAP2K3, NOS3, SNCA, HOXB3, RNF123, PA2G4, IL11, WNT4, RDX, PTPRF, RHOA, SHANK2, FKBP1B, PTPN1, SPAG9, HNRNPU, S100B, ERCC8, CDKN1B, IQGAP1, JARID2, GJA1, BRCA2, ERCC2, STAT6, SMAD2, ERBB4, RARB, NMI, PODXL, SMO, TIMP2, MICA, RAP1B, EPAS1, SEL1L, SPRED1, RUNX3, CDK4, NOD2, PIK3R1, PPARG, BCL2L1, ID2, PTP4A1, CTNNB1, TGFBR2, TPM1, PTK2B, IRF7, FGF7, MLEC, RAB14, ULK1, THBS1, RAB15, TRAF6, VAMP2, TGFBR1, EED, CDC14A, SDHD, STX1A, PROX1, LLGL1, BTRC, FOS, USP18, ABL1, UBE2N, MAGI2, FOXO4, PIK3CA, EHD2, PSMD10, ACVR1C, GMNN, UBE2A, FOXG1, BAX, HDAC4, APOA5, RAB11FIP2, HLA-G, TLR3, FANCA, INPP5D, HES1, LIF, PIK3C2A, ACTR2, GSTP1, MAP3K1, TRPS1, PPARGC1A, ILF3, BECN1, PPIB, L1CAM, PSME3, MMP2, MMP1, RAD23B, TNF, PRDX6, MTPN, KDM5B, CD40, RAD52, LGALS9, FGFR3, FGG, TAP1, ARHGAP12, TGFB1, ACSL1, GSK3B, DKK1, LATS2, SMARCC1, FOXC1, SALL4, VPS35L, DOCK7, IL10, BRD7, PEBP1, SPRY3, SOCS2, MAPK14, IL18, FOXP3, BCL2L11, CCL2, RASSF5, SOD2, JAK3, APOC3, BTK, ICAM1, CACNB3, DAB2, POU5F1, IRAK1, STAT5B, FOXE1, TRAF2, PKP4, RRAS, SLC6A4, FOXN3, RND3, PPARA, MYC, NCOA1, TIMP1, SLC2A1, UBQLN1, CXCL10, HECW2, PCNA, CCN1, MYCN, STMN1, ANAPC1, TAF10, TRIM24, CCL1, GATA3, BCL2L2, SLC16A1, RYR3, BIRC7, MAD2L1, PRKCH, ERN1, STK11, EGLN1, CAMK2D, SLIT3, PRKD1, PTK2, PDGFA, PRKAR1A, PPIF, IL4, APP, MRE11, PDCD10, NTRK3, SPRY2, TOPORS, YES1, S100A8, IL12A, IRS2, GCM1, MYD88, SOCS3, JUN, ATF4, CAV1, ARL2, TP53BP2, MALT1, RAD50, SULT2A1, XRCC5, PIK3R3, HDAC6, MAOA, DERL1, JAK1, IGF2BP1, PRKCZ, SRSF1, PADI2, EZH2, ATG7, BACH1, ZFP42, KDR, FADD, TICAM2, SYT1, CARD10, NLK, HMGA2, BGLAP, UBR5, FOSL1, KAT2B, PRPS1, ZAP70, VCAN, MAPK9, FGF2, FCGR2B, LRP6, HMGCR, DUSP10, GNAI3, IL17A, CHUK, TAB3, RHEB, SOD1, CTNNBIP1, TP53, VAC14, NEDD9, MMP14, GAS1, IL10RA, CHRM1, ARHGEF19, IFI27, FXN, MAPK7, STK4, FBXW7, XBP1, MUC1, SATB1, GSR, TGFB3, RTN4, IL6R, OLFM4, MAP3K14, MECOM, CYP19A1, AR, CTHRC1, SLC7A5, PLAT, SPRED2, HOXA10, MAP4K4, PITX1, ACKR3, ATG9A, NANOG, ENG, ATM, DTL, ALK, SCARB1, UBA7, CASP7, FGB, RBFOX2, ING5, STOML2, RAD51, FURIN, MMP9, REL, ARL6IP5, FGFR2, TWIST1, WT1, PLOD3, NODAL, SPI1, SOCS4, NAIP, PRKG1, PCBP2, BASP1, SMURF1, MEF2C, CRKL, CARM1, STAT3, ACVR1, PRKDC, FEN1, MET, NOX4, PRDM1, HIF1A, YY1, BMPR2, XIAP, JADE1, LDLR, EIF2S1, SMAD4, SERPINE1, NEO1, IL33R, HMGB1, EI24, RPTOR, ANK2, PAK1, NCOA3, AGO1, SIRT2, COL4A1, COL4A2, BCL11A, NFATC2IP, TIAM1, SMAD5, IGFBP2, JAZF1, CXCR2, PICALM, MTA1, ITPR1, CCNB1, DAPK2, NET1, SDC4, SOCS1, NPNT, RASA1, ATP5F1B, PAX6, MAPK3, IGF2, LGALS1, PARD6A, PIK3CD, ZEB1, CLDN1, STUB1, GRB2, EGF, ARID3A, CDKN1A, CTNND1, PIK3CB, TACC3, CYP2U1, DAPK1, MAP3K5, IFNG, NR4A2, AXIN2, GATA6, CTBP1, PRDX3, MBD2, CDKN2B, HDAC8, SETDB1, MYLK, S100A9, CXCL12, BMPR1A, RAB24, TP73, FGFR1, PRKCE, AKT2, ERBB2, ROS1, ATR, CCNA2, TNFSF10, NR5A2, TGM2, PRKCD, MPL, G6PC1, NAMPT, RORC, TIMP3, RAB10, CARD11, NR1H4, CDH1, ADAMTS6, ARPC3, BID, PKN2, SRF, ARHGEF2, NR2E1, MAP4K3, KIT, ID1, JMY, PTX3, ARHGAP19, GADD45A, CPT1A, CDH5, BCL6, RAN, TLR4, PKD2, TBXT, BMP2, HK2, CHD4, EP300, PLAG1, TFPI, EYA1, MYLIP, EGFR, PLK1, KIF26B, NRAS, CENPF, FGF8, ZIC3, HOXB7, CEBPB, PIK3R2, DEFB4B, JAK2, SLC5A5, NOTCH1, CAB39, KCNN4, DEFB4A, EEF1A2, PRKAB1, PER1, PPP1R10, CAMK2G, CYBB, ARID1A, AHR, TRIB3, MDM4, SAP30L, SIRT6, CD8A, KLF2, MAP2K7, PSMD9, CCNT2, SPHK1, TAB2, EPHA2, FMR1, TSG101, PAX3, INHBB, CBX4, MTDH, ACVR1B, LGR4, RORA, IKBKB, NCKAP1, MSC, MAFB

Column: mmc5.xlsx-TotalGO-Unnamed_41
Caption: Multimedia component 5
Genes (800): FMR1, SOD1, TFPI, CASR, DNMT3A, HOXB3, FLOT2, PAX3, TRAF4, S1PR1, KDM2B, RAC1, MEOX2, CTNND1, CADM1, CAMK2D, SKP2, IMPA1, MCAM, RHO, HBP1, THBS1, JMY, PCBP2, NF1, ILK, KDR, SREBF1, HDAC6, TRAK1, IQGAP1, BID, FSCN1, FXN, ADCY6, ADRB1, RARB, XIAP, JPH2, EGR2, SGPP2, CLDN1, RHOA, SKI, CBL, ABCB11, ZFP36, NRAS, GJA1, CROT, TBXT, BCL10, MTSS1, ZEB2, HNRNPD, IGFBP5, RND3, PHLPP2, TWIST1, CDKN1C, MLEC, RNF123, CCNB1, GNAI2, TERF1, P2RX5, TRADD, BMPR2, TP73, SERPINE1, TGFB3, VEGFA, IFNG, DLL4, MYH9, WASF3, FOXN3, TLR3, RAD23B, NR1H4, TGFA, S100A9, HMGA1, GREM1, MAGEA3, GMNN, CPEB4, KIT, SIRT6, YY1, SDCBP, SPDEF, ARHGAP26, CTNNB1, PRKCZ, GPD1, CXCL8, SLIT3, PPARGC1A, SPP1, MAP3K8, JAG1, CDC42, BRPF3, BCL6, MAP3K7, NLRC5, SALL4, GLI1, TNKS2, CXCR2, DVL1, BECN1, PSMD10, STK4, YES1, PIK3CB, CERS2, BIRC7, SFRP2, ANG, HADHB, MAP3K10, SLC2A1, TFAP2A, CCL1, ACLY, HSPA8, ESRRA, MALT1, VPS4B, AKT1, RB1, RUNX2, BCL2L1, STAT5B, IFI27, CORO1A, BSG, HES1, TP53, DGUOK, SNX19, NET1, TAF10, CDKN2A, RGS2, COTL1, NFKB1, REL, SOCS2, EHD2, WT1, PRDM1, SND1, HAL, GATA3, IL17RB, SULT2A1, TRIM71, PIK3R1, KDM5B, RAP2A, GPC5, NANOG, AXL, RASGRP1, HLA-G, JADE1, ABL1, ANGPTL4, XRCC2, MAP4K4, FAF1, ARHGAP12, SHANK2, PPARG, LDLR, HOXB7, SLC1A1, MAP2K3, MTDH, DAPK2, GRB10, CAB39, EZH2, TXN2, SOCS1, CYP2J2, JAK2, DUSP1, BCL9, DTL, BMP6, CIT, ROCK1, GNAI3, FGFR1, SLC6A3, MAPK3, RAB5A, NEFL, TLR4, SUFU, APP, IL18, CBX7, MAPK7, EN2, RHEB, STUB1, AKT2, TNFRSF12A, FZD6, FGA, NFATC3, REV1, RPIA, LLGL1, CDKN1A, NOD2, OLR1, ID1, PIKFYVE, ACTB, EDN1, HMGB1, RET, DRD1, WNT3A, CAPNS1, CXCL2, NOTCH3, HOMEZ, BMAL1, CRTC1, CD93, PRKAR1A, BAMBI, SMARCA4, ARHGAP5, TCF3, TLR2, HOXA5, FHIT, NKX3-1, TDG, CCND1, PTPN1, ROBO1, MET, PIK3CA, PTK2, PKN2, FGF2, ONECUT2, IRF9, CCND2, TXNIP, BACH1, HDAC8, PTPRD, LIN28A, SIRT2, EYA1, RCAN1, PAK2, OSBPL6, TNF, GATA6, RUNX3, CDK8, MMP2, NODAL, TOMM20, GLUL, SDC4, FOSL1, EPHA5, LEF1, IGF1R, HDAC9, FOXC1, CDK1, GSK3B, EGFR, CCN2, HRAS, BNIP3, SPHK1, ATM, ITGA5, IRAK1, PTCH1, PIAS1, CTHRC1, TICAM1, CDH5, PPIF, DAPK3, HMGXB4, MMP15, PIK3CD, CLCN3, SFPQ, SMARCC1, KLF13, CXCL12, LRP6, ATG7, TIMP2, TCF12, PRPS1, KIDINS220, CCL5, CD40, ANGPTL1, STOML2, SOCS3, CTNNBIP1, STMN1, TNFSF13, SPAG9, PPP1CC, BACE1, RORA, CDKN2B, CACNA1C, ACVR1C, SMAD2, MAP2K1, AXIN2, SATB2, KIF23, CREB1, RAD21, PTPN2, SMAD7, BASP1, LIF, MUC1, EEF2K, SPARC, STAT1, EEF1A2, HMGCR, GADD45A, SNCA, AGO1, IL17A, NOX4, CDKN1B, ARPC5, COL5A1, GRB2, RELA, JAK3, CDK16, CXCR4, HAS2, FOXO3, IL13, FBXO31, ARID4B, IRF1, UBE2N, ESR1, TRIB3, GAPDH, LAMC1, JUN, JUND, APC, HNF4G, CCL20, AMOT, PAK1, CHUK, COMMD1, ICAM1, KLF4, HDAC1, OLFM4, TSG101, NKD1, MEF2C, LATS2, NARS1, ACSL4, BMP2, FBXO8, MAFB, FAS, HIF1A, PRKAA1, PTPN11, SGPL1, IL12RB2, DOCK7, TGFBR2, TPM1, IFIT2, TP63, SOD3, MAP3K1, ARID3A, TGFBR1, ITPR1, TBPL1, LRIG1, HIPK1, TFF1, CDC27, INPP5D, IMPDH1, PATZ1, RAB14, TNFAIP3, PITX1, ITGB1, DLL1, MPL, BRD7, CCN1, MTTP, SSRP1, CDK2, TAB1, TGM2, FGFR2, BMP7, ISCU, MSH2, IL11, COL1A1, CDH1, NCKAP1, SERPINI1, ATF4, DOCK1, SYK, DDIT4, CAPRIN1, SRC, RAB24, PLXNB1, IFNGR1, IGF1, PSME3, SYT1, KLF2, CKB, PRKCH, MYH2, MAPK9, TAB3, TRIM32, HOXB8, ERBB2, SPIN1, BCL2L11, ATF3, OXTR, MAPK8, SOX9, PIK3CG, IMPDH2, NOTCH1, FBN1, DKK1, PTX3, TCF4, TIMP1, MECP2, NFIB, MAGI2, CDK4, DEFB4A, ENG, MGMT, TNFSF12, ABCA1, MTA1, CXCL10, NASP, ATP5F1B, TNFSF10, IL6R, RXRA, NR0B1, DMD, ACTG1, RAB10, FOXA1, CDK6, ARF4, LGALS9, FZD7, RAB27A, RHOB, RASSF1, ANXA2, CA2, PKD2, GDNF, IL4, CPT1A, CHEK1, MCM2, CCNT1, MYLK, TGFBI, E2F1, FASN, CDH2, VMP1, SIX2, YAP1, PTPRO, APOC3, CARM1, SPRED1, TIAM1, HSPA1B, SRSF1, ALCAM, BRCA1, SAMHD1, MDM4, FOS, LAMP1, SLC11A2, SRF, SPRY2, PLXNC1, COL4A1, BAX, KCNH2, GCM1, AGTR1, ZFPM2, PIK3C2B, IRS2, NR2E1, PRDX6, PTGER4, STK11, IL10, RAD52, CLTC, PCNA, WWP1, RPTOR, ROS1, CLU, DR1, PIK3R3, CUL5, CASP3, PRKACB, PBX1, LIMK1, SOX4, TYMS, MDM2, RAF1, HMGA2, MAP3K14, MEF2A, FADD, RAP1B, IFNB1, BCL11A, CACNB3, ASZ1, TSHZ3, NCAN, SYCP1, CCL2, TACSTD2, UHRF1, AR, ACVR1, BTK, PODXL, PTGS2, FEN1, PROX1, CD226, PRKCE, ARNT, PPP2R5E, HDAC4, MMP14, IKBKB, SMO, PDHA1, PTK2B, RAB18, KAT2B, FOXM1, KIF1B, FOXF2, ARHGEF2, TNFAIP1, POU4F2, DOCK3, BTRC, PKNOX1, RNF2, FLOT1, CAV1, JCHAIN, EPAS1, CCNE2, OTUD7B, NPC1, PDGFB, YWHAG, PRKCB, DAPK1, PLK1, IGFBP2, SCARB1, ID2, RRAS, AGO4, GRM7, COL4A2, TRAF2, MAGEA2, RPS6KB1, PTTG1, FGFRL1, IL6, PRDX3, RAD50, WNT1, HMGB2, PIK3R2, ANXA1, NMI, CALCR, HIPK3, PCGF2, ARPC3, S100A8, EED, SOD2, FBN2, ZNRF3, SATB1, BTG2, BCL2L2, EFNA3, BNIP2, FGF8, HOXA7, CCDC88A, PKD1, ADAR, MTOR, PIK3C2A, TFRC, SEL1L, MAPK14, TGFB2, RAB11FIP2, HOXC13, PRKD1, RHOC, TNFSF11, FOXO1, ANAPC1, LTF, MAF, ZEB1, SFRP4, CIAPIN1, MAPK1, ITGA11, ITGA6, KLB, FURIN, HDAC2, FGG, STAT6, AURKB, TRAF6, G3BP2, PTBP3, ARHGDIB, NAV3, MSH6, HOXB5, POLD1, BMF, MLH1, MYADM, PDGFRB, EP300, MYD88, MAP2K7, CACNB2, MEN1, CYLD, CD44, OSTF1, SIRT7, ANK2, PSMA3, PRKCD, IRS1, CCNE1, FASLG, APOE, NPTX1, FASTK, TGFB1, SOCS6, NCOR1, GLI3, SMAD4, FBXO11, ICOSLG, SNAI1, E2F3, KRAS, BCAR1, TBK1, LRP1, MICA, MEF2D, SMAD3, DACT3, PDGFRA, AMFR, SMURF1, NPNT, CCR6, DUSP10, ABCC2, METTL3, PBRM1, NTRK3, PCK1, PICALM, PTHLH, DHX40, RAB1A, BCL2, EGF, FOXG1, HTR2C, ITGB3, RYR3, NR3C1, WNT7A, CCNF, INHBB, XBP1, PTEN, MAP4K3, PLOD3, STAT3, LOX, VSNL1, SNAP25, RAPGEF2, DNM1L, ADAMTS6, AHR, TRIM11, SETDB1, WNT4, BMPR1B, IL1B, MAZ, NOS3, CCNA2, IL12A, TNIP2, KDM3A, RAB13, STIM1, CCNT2, SPI1, CREB5, CARD10, SP1, HSPG2, USF2, SERPINB9, PLAUR, ATR, ACTR2, RASSF2, IFT88, PXDN, TET1

Column: mmc5.xlsx-TotalGO-Unnamed_42
Caption: Multimedia component 5
Genes (827): LEFTY2, VEGFC, GDNF, BIRC7, PRKAB1, CD44, KSR1, ABCC1, STUB1, SOX4, TFPI, RBP2, PTK2B, RPTOR, PIK3R3, PCNA, REST, JUND, CCN2, MEF2A, VLDLR, NKX3-1, BCL9, APC, SMAD4, SMAD7, LAMC1, TP63, CXCR4, POU4F2, SEMA4D, TNKS2, FOXN3, GLI1, RAD23B, IGFBP3, MAP3K5, SEL1L, HTR2C, PDGFA, CD226, SPP1, RAB10, EGFR, IGFBP5, CTNNBIP1, NF1, KAT2B, HOXC13, GLI3, CKB, ARPC3, BCL6, CHEK1, CCL1, FOXA1, PLXNB1, SFPQ, PIM3, COL10A1, PKD2, CEP41, STK4, CXCL8, CSF1R, HMGCR, TGFBR1, BMPR1A, BTG2, TFRC, IGF1R, ANAPC1, ARID3A, PPM1K, LEF1, PPIF, IMPDH2, FBXW7, LDLR, HAS2, H2AX, ATXN1, LRP6, CDKN1B, NMI, IRF4, KDM3A, IRS2, DGUOK, S1PR1, SMURF1, PRDM1, DNMT1, TAB1, PSMD9, CDC42, SAP30L, FZD6, NODAL, CDH5, TIMP1, IL13, RPS6KB1, E2F3, FOXO1, ATP4A, NFIB, GATA3, BIRC5, ADAMTS9, PKD1, MYC, CCN1, HNRNPK, PSME3, HIF1A, PAK1, PCBP1, RAB27A, QKI, TLE4, PLS1, TGFBR2, PRKCH, BUB1, EDN1, MATR3, VAV3, CCNB1, CDC27, SCO2, FOXP3, SKI, WNT1, MAP3K1, NCOA3, TRIM71, RET, SPI1, CYP7B1, TGM2, EGLN3, LPL, EZH2, IL6, NOTCH3, EGR2, DMD, SPAG9, RAB15, RNF43, THBS1, PLAU, SOX9, PLK1, TRAK1, MAP2K7, ACVR1C, JMY, LAMP1, RDX, AGO4, E2F1, FOXG1, MEF2C, AHR, ABCB1, PIK3CA, IL17RB, PTK2, CCND2, CREB5, RASSF2, TRAF2, CDKN2B, LGR4, TLR3, BRCA1, ICAM1, BTG1, YES1, IRAK1, ATF3, PIK3C2B, PURA, TNIP2, SETD2, FADD, OTUB1, RBFOX2, MYBL1, USP13, AGO2, ARPC5, CAB39, PDGFC, SLC7A5, UBE2N, FGA, MAP3K7, ERBB3, HNRNPU, CLCN3, PKP4, L1CAM, MEIS1, AMOT, TNFSF12, TRADD, SDC1, PIK3CD, CREB1, JADE1, STK11, ITGB8, OLFM4, HECW2, ADRB1, TOPORS, KREMEN2, HOXA7, IL11, NR4A2, BAX, UBE2I, JAK1, CD276, LAMTOR5, ATG7, ZNRF3, SOD2, SMAD2, RHOC, ATP5F1B, MT-CO2, SECISBP2, ESR2, SMARCD1, DOCK7, CUL5, RARB, MAPK8, ECM1, PAK2, CPT1A, CDK4, SOCS1, BTRC, KRAS, IL10, LGALS9, SRF, UBQLN1, HIPK1, IFNAR1, CHUK, RAP1B, CTCF, ZFPM2, GALNT7, PAM, RORA, IRF7, YBX1, MAP2K3, CAV1, TWIST1, MFN2, SNCA, IGF2, SLC11A2, JAG1, JAK3, NR0B1, CD68, APOE, AXIN2, CD1C, OLR1, CYBB, ADAM9, ELMO2, SYK, PRMT5, TGFA, CCNT1, MAPK9, S100B, THRB, ZEB1, ID2, SMAD5, CYP11B2, HNRNPD, RCOR1, VPS35L, FGF7, ILF3, CDK16, ERBB2, DAPK1, FGB, NTN4, CHD4, RAP2A, RAB14, ZAP70, CENPF, SIRT7, PRKACB, RASA1, MMP1, CBX4, FOXO3, PKNOX1, ROBO1, PPARG, RB1, EFNA3, TNFSF11, CLOCK, TNFRSF12A, WNT4, SOCS3, FGFR1, POU2F1, HUWE1, MED13, RBBP4, LATS2, RBBP8, MET, TJP1, SEC24D, CDK8, SPRY2, POU5F1, LGALS1, USP14, FOSL1, MXD1, PSMA3, MUC1, RAB13, TOB2, CD40, JARID2, IMPDH1, ERBB4, TCF7, BCAR1, KDM4A, SYT1, NCSTN, SERPINI1, CCNE1, TFPI2, STAT3, IGF2BP1, NLRC5, TLR4, RUNX1, RAB5A, ITGB1, HES1, RHOB, PDE4B, FKBP1B, IFNB1, GRIA2, EPHA2, ARL2, SLC34A2, SNAI1, FGG, NFKB1, AXL, ILK, FBN1, E2F2, SLC7A6, CPD, HLA-G, CXCL5, PIAS3, BCL2L1, SIAH1, N4BP1, WNT10A, ERCC2, SNAI2, PIK3R1, TP53INP1, BBC3, COL1A2, CERS2, MBD2, HPGD, RAC1, MICA, APP, PROS1, CARM1, JPH2, FGF8, MYO1D, RAF1, NEDD4L, FOS, SERPINE1, NR3C2, DAXX, KLF4, ENG, PON1, PRKCB, AKT3, CDK1, WNT3A, IQGAP1, DUSP1, WEE1, CDKN1A, PSMD10, LRP1, PTGER4, NEO1, WNK1, INPP5F, GMNN, FGFR2, PDGFRB, AKT2, TP53, SDC4, RND3, SRR, FYRD1, S100A9, STOML2, VDAC1, NR4A3, STAT5B, TP73, ACVR1, DHFR, SLITRK1, SRGAP1, SDCBP, CLU, CYP19A1, MLEC, ICOSLG, SFRP2, GPM6B, RAPGEF2, AKT1, BRCA2, ARHGAP12, ABCB11, CCL22, NDST1, STAT1, CASR, PROX1, RAD21, PTGS2, WT1, PRDX6, HOXB7, RGS2, SOCS6, CEMIP, CACNA1C, COTL1, PPARA, HOXA5, ROCK1, NTRK3, MAP4K4, NOD2, RAX, IRF1, IL1B, ITGB3, PXDN, CARD11, FZD3, CPEB2, MYO10, SSX2IP, RICTOR, TGFB3, HOXB8, KDM6B, PBX1, HK2, GIT1, RASSF1, RTN4, HECTD2, ANAPC16, KLF11, GNAI1, SRC, SLC5A5, APOA5, CDKN2C, RASGRP1, SCAI, ADCY6, CCDC88A, NRAS, FGFRL1, MAPK14, KLHL5, PTTG1, BIK, CCL7, JAK2, DERL1, EGF, ULK1, PRKDC, ARHGEF2, MEF2D, CEBPB, RAB1B, STAT5A, TAB2, FGF2, SRSF1, KCNN4, TIMP2, MAPK3, TICAM1, CBLB, PIK3CB, NR2E1, ABCA1, CDC7, BCL10, CLDN1, PRKCD, CORO1A, DVL1, PGR, NOX4, SNX19, FOXC1, CASP3, CXCR2, CTHRC1, MTSS1, YY1, CBL, PLOD3, SAMHD1, HRAS, SMAD1, IL12RB2, SNAP25, FOXE1, PDGFB, P2RX5, PTEN, HMGB1, HSPA1B, TBXT, CYP7A1, CCNA2, MAP3K10, KCNH1, ESR1, MTA2, PPP2R5E, UBE2A, SMARCA4, NOTCH1, GSTP1, CDH2, FMOD, AR, CCR1, NCOA1, CAPRIN1, DDIT4, APOB, PLAG1, JUN, SPARC, IFI27, BECN1, IFNG, TRAF7, TNFRSF10B, ANO1, BCL2L2, SLC2A4, CSF1, RRAS, S100A8, SMAD3, SPRY1, TBXA2R, DDR1, CHRM1, CCL5, BMPR1B, FZD5, RRAS2, MAZ, IRF5, KLB, CTNNB1, ARHGAP5, EIF2S1, CCNF, MYD88, CXCL10, GSK3B, IRF2, TGFB2, MDM2, TNFSF10, COPS8, SLIT3, CASP8, CRKL, PTPN11, ECHS1, KIT, ACKR3, KPNA4, RAB12, KLF2, GLUL, CDK2, REL, TRIM8, ANK2, DAPK2, FLOT1, SPDEF, RAN, CTNND1, MTOR, SHANK2, PRKCZ, FRZB, SLC2A1, PITX1, ATM, BNIP3, RHOA, CALCR, PRPS1, MYB, MMP14, IL17A, RASAL2, SOD1, GNAI2, FGFR3, TTK, INPP4B, EPAS1, MAP2K1, RXRA, TBPL1, GPNMB, SREBF1, GRB10, ATG12, TREM2, NTRK2, LOX, LTF, MSH6, ATG5, GATA6, MMP24, DKK3, PAX8, ETS1, FOXM1, PPARGC1A, GNA13, PAX6, TNFAIP1, MMP2, VEGFA, VMP1, NR1H3, HMGXB4, MEOX2, MLH1, ATF4, RHEB, METTL3, GJA1, ARF4, IGF1, SIRT2, ANXA2, PIK3C2A, PIK3R2, ANXA1, GPC3, MEN1, SATB2, PTP4A3, TNF, DPYSL2, TRIB3, HDAC2, E2F6, DRD1, TXN2, PDCD4, RAB18, GADD45A, PRKAA1, HMGB2, EP300, DET1, HDAC6, DOCK1, SIRPA, GAPDH, MARF1, RELA, SMARCC1, IRS1, BTK, BMPR2, CSNK1A1, COL1A1, NAMPT, ITGA5, GRB2, FMR1, CHGA, MALT1, VSNL1, PADI2, PBX2, NR1H4, CCND1, BCL2, NOTCH2, NR3C1, PRKD1, MTDH, ABL1, PIAS1, ATR, ZIC3, YWHAG, ACTB, POMC, ADAM10, RERE, IKBKB, TRAF6, PTPRF, ACVR1B, NOS3, CCL2, FAS, GREM1, EIF2S3, FURIN, ITCH, LIF, DUSP10, CCL20, TICAM2, PDGFRA, MYH9, MMP3, SRSF11, XRCC2, OXTR, WNT7A, NAV3, FBN2, IL6R, IL33R, CXCL12, CNR1, MDM4, BDNF, NCKAP1, STIM1, NCAN, EEF1A2, PRKCE, PTPN1, TIMP3, ID1, RPS7, MTPN, COL3A1, BMP2, CLTC, DIO1, TNFAIP3, PIK3CG, BACE1, SMO, MMP9, DAB2, TLR2, DLL4, IL10RA, COL5A2, MSLN, CCR6, ING5, BMP7, APOC3, CYP8B1, CCNT2, SLC6A4, CCNA1, PRKG1
